Paper: PMC10806268 (part 125 of 167)
Source: Rummagene, which extracts columns of genes from supplementary tables. Genes are given as human symbols even where the study used another organism, and not in the table's order.

Column: mmc5.xlsx-h_all_v2022_1_Hs_symbols-Unnamed_562
Genes (319): ABCA3, ABHD17C, ACOT11, ACTA1, ACTN2, ACVR2B, ADAM21, ALKBH7, ALOXE3, AMFR, ANAPC1, ANGPT1, ANXA1, APEX1, ARHGAP35, ARHGEF26, ARK2C, ARNT, ARVCF, ATCAY, ATG2B, ATP6AP1, ATP6V1C2, ATP6V1D, ATXN3, AUP1, AURKAIP1, AURKB, AZU1, B3GNT9, BCL11B, BCS1L, BIRC5, C1QL4, CA4, CACNA1H, CALM3, CAPN3, CASK, CASP3, CD1C, CD3G, CD74, CD9, CDH1, CDK16, CDK5RAP3, CDKL3, CHMP4C, CLIP1, CMAS, CNIH4, CTC1, CXCR3, DERA, DHDDS, DNAJB11, DTWD2, DYNC2I2, EIF5A2, ELOC, ESPL1, FADD, FAM110A, FANCI, FOXO4, FOXP3, FXR1, FZD4, FZD5, G6PC3, GBA1, GH2, GIMAP2, GLB1L2, GLS, GP9, GPATCH4, GPER1, GPM6B, GPS2, GPSM2, GRB10, GRIN2A, GRK5, GRM5, GRM6, GSK3B, GTF2A1, H1-0, H2AC19, HBP1, HDAC3, HEXB, HHEX, HHIP, HIF1A, HIP1R, HIPK2, HMMR, HNRNPU, HOOK1, HOXD9, HRAS, HSD17B10, HSP90AA1, HSP90AB1, HTR1F, HTR3B, HTR7, HYAL1, IFNA16, IGF2, IL26, INHA, INPP5D, INS, INSR, IRF3, ITGA2, ITGA5, ITIH1, JAK2, JUP, KCNE1, KCNIP3, KCNQ3, KDM2B, KIF4B, KIR3DL1, KLF15, KNSTRN, KRT17, KRTAP7-1, LGALS3, LGR4, LIN7A, LIN7B, LMBRD1, LRP1, MAFA, MAGEA3, MATN3, MBD4, MCFD2, MDFIC, MDM2, MEIS1, MET, MFSD2A, MICAL1, MMP14, MMP20, MPV17, MRPL17, MRPL22, MT1HL1, MTA1, MTIF2, MTSS2, MYPOP, NAF1, NCAM1, NCKAP1L, NCOA1, NDUFS4, NDUFS5, NETO1, NFE2L2, NLRP2B, NODAL, NOL3, NOS1, NOX5, NSD1, NUBP1, NUCLEOLIN, OR10AC1, OR2AK2, OR4C13, OR51B5, OR7E24, OSCAR, P2RX4, P2RX7, PAG1, PAK2, PCSK5, PDE8A, PDGFA, PDGFB, PDIA3, PHB1, PICALM, PIH1D1, PIM1, PIPOX, PITX3, PLA2G2A, PLPPR4, PLS3, PLXNA3, PPARG, PPID, PPT1, PRKACA, PRKD1, PRKN, PRL, PRMT1, PSMD13, PSRC1, PTAFR, PTGER4, PTK2, PTPN1, PTPRJ, PWWP3A, RAB11A, RAB3D, RAB4A, RAG1, RAP1GDS1, RAPGEF2, RARA, RASSF3, RBBP6, RBPJ, RECQL, RIF1, RIMBP3, RMND5A, RNASE10, RNF114, ROCK2, RP1, RP1L1, RPL13, RPL36A, RPLP2, RPS15A, RPTOR, S100A14, SAA1, SCTR, SDC4, SDCBP2, SEMA6D, SFPQ, SGSM2, SHC1, SHFL, SHLD2, SIX6, SLAMF7, SLC26A6, SLC39A3, SLC48A1, SLC4A9, SLC5A5, SLC6A20, SLC6A6, SMAD7, SMPD3, SNX15, SNX30, SOX5, SPAG8, SPI1, SPIRE1, SPN, SPRR1B, SREBF1, SRPK2, SRRM4, STX1A, SUCNR1, SUFU, SYNJ1, TAF8, TAFAZZIN, TAOK3, TBC1D3B, TBX1, TBX20, TDG, TESK1, TFCP2L1, TFPT, TLR4, TLR9, TMEM63C, TMPRSS4, TMSB4X, TNF, TNRC6C, TOP3B, TP53BP1, TPT1, TREM2, TRIM5, TRIM68, TTC5, TUBA3C, TUBG1, TWIST1, UBQLN2, UGT8, ULK4, USP17L2, VDAC3, VEGFA, VPS25, WDR33, WDR75, YTHDF1, ZNF345, ZNF615, ZNF772

Column: mmc5.xlsx-h_all_v2022_1_Hs_symbols-Unnamed_563
Genes (314): ACACB, ACOX2, ACRV1, ACVR1, ADAM20, ADIPOQ, AKAP8L, AKT1S1, AMHR2, ANAPC2, ANGPT4, ANK2, ANXA2, AP3B2, APLP1, APPL2, ARHGAP44, ATP13A3, AVPR2, BACH1, BAX, BCAS3, BCKDHB, BCL2A1, BECN1, BEST1, BICD1, BMI1, BPIFA1, C1QB, CCDC57, CCM2, CCNK, CD200, CD4, CD81, CD9, CDC20, CDC37L1, CDK16, CELA2A, CENATAC, CFAP96, CHMP5, CLEC4G, CLIP1, CNOT7, COQ10A, CPLX4, CRACR2A, CSTF2T, CYP2S1, CYP39A1, CYTH4, DNAAF2, DNAL1, DYNC2I1, EIF4A3, ELOB, ELOVL7, EPHA6, EPS8L1, ERO1A, FEZ1, FGF21, FGG, FOXH1, FXR2, FXYD5, FZD7, GAL, GGT1, GHRL, GINS3, GLUD1, GMPR2, GNL3L, GNPAT, GPC1, GPR55, GPX1, GRB14, GRIN1, GRIP2, GRM6, GRM7, GTF2B, H3C7, HADHA, HAP1, HCRT, HEG1, HERC6, HES1, HIF1A, HIP1, HMOX1, HOOK2, HRNR, HSD3B1, HSP90AB1, HSP90B1, HTR1D, IGFBP3, IKZF4, INHBA, INPPL1, INSL3, INSYN2A, IRAG2, IRF1, IRF7, IRF8, ISG20, ITGA2B, ITGAV, ITIH2, KAT2B, KCNIP2, KCNK16, KCNS1, KIR2DL4, KITLG, KLRB1, KMO, KNTC1, KRTAP8-1, LATS1, LGALS9, LHFPL4, LHX3, LRP6, LRRC41, LRRFIP2, LTK, MAG, MAGEA2, MAP2, MAP3K3, MAPK1, MARCHF7, MECP2, MED1, MFAP1, MICAL1, MIDN, MKKS, MLIP, MMP12, MMP2, MOB1B, MPND, MTG2, MTTP, NBN, NCF1, NDUFS6, NEDD9, NEK4, NET1, NFIB, NKX1-2, NLRP9, NMI, NOS2, NOS3, NR3C1, NR3C2, NRP2, NTN1, OAZ3, OPN1MW2, OR10AG1, OR2A25, OR2L3, OR2W3, OR4C12, OSBPL3, OTX1, OTX2, P2RY1, P4HA1, PAK3, PAX2, PDE2A, PDGFB, PDGFD, PDGFRB, PEX13, PI3, PIK3CG, PKHD1, PLA2G2E, PLA2G5, PML, POC1B, PPP2R3C, PPY, PRKACA, PRKCD, PRKCQ, PRKDC, PRMT1, PRMT2, PRUNE1, PSEN1, PSME1, PTGDR, PTGFR, PTP4A1, PTPN1, PTPN11, PTPRO, PTTG1, PYCARD, RAB22A, RAB34, RAP1GAP, RAP2A, RASA2, RCC2, REEP6, RERE, RETN, RMND1, RPL41, RPLP0, RPS16, RPS27A, RRAD, RSPO3, SAC3D1, SDHA, SELENOS, SEMA7A, SENP2, SHANK3, SIGMAR1, SIRPA, SKIL, SLC1A1, SLC22A16, SLC25A20, SLC25A4, SLC39A10, SLC4A11, SLC6A1, SLC7A3, SORCS2, SOX8, SOX9, SPAG9, SPG11, SPHK2, SPP1, SPRR2B, SPTA1, SREK1IP1, SRPK1, SRR, SRSF1, ST14, STRBP, STXBP1, SYNJ2, TAOK2, TBC1D3C, TBC1D7, TBX2, TBXAS1, TDO2, TENT5A, TF, TMCO1, TMEM119, TMPRSS3, TNF, TNFRSF18, TNFSF11, TNFSF4, TNN, TOMM22, TOP3B, TPD52L1, TPR, TRAPPC4, TRAPPC5, TREM2, TRIM36, TRIM46, TRIM62, TRIP4, TRPC4AP, TRPM4, TSSK4, TUBA1A, TUBB4B, TXN, UBE2R2, UBQLN2, UQCRHL, USP50, UTP15, VCL, VEGFA, VSTM5, WNT1, YAP1, YBX3, ZDHHC1, ZNF473, ZNF580, ZNF841, ZP4

Column: mmc5.xlsx-h_all_v2022_1_Hs_symbols-Unnamed_564
Genes (321): ABCC8, ACE2, ACSS1, ADAM18, ADGRB1, ADIPOQ, AGAP6, AHI1, AMBRA1, AMOTL2, ANGPT1, APEX1, APLP2, APRT, AR, ARID4B, ATAD2, ATOH8, ATP5F1D, ATP6V1F, AVPR1A, AVPR2, BANK1, BCAN, BCCIP, BIRC2, BLK, BLOC1S2, BPI, BRF1, BRSK2, BSX, C4B, CABS1, CALM2, CAPN2, CARMIL1, CCDC40, CCDC47, CCDC51, CCN1, CCND3, CCR2, CD1D, CD209, CD8A, CDC123, CDC42, CEACAM1, CELF4, CEP192, CEP85, CEP95, CHM, CHRM2, CIBAR2, CITED1, CLEC2D, CLEC4G, CNOT2, CPLANE2, CROCC, CTDP1, CYP39A1, DCDC2C, DCP1A, DEGS2, DENND4C, DLGAP5, DNAJC15, DNAJC3, DNASE2B, EIF2AK4, FBXL17, FBXL3, FGA, FGF18, FNBP1L, FOXD3, FTH1, FURIN, FZD8, GARS1, GDE1, GHR, GLA, GLUD2, GMIP, GPHB5, GPM6A, GPR15, GRB2, GRIN2A, GRK6, GRM5, H1-10, HADHB, HAT1, HCLS1, HCRTR1, HERC5, HES1, HLA-F, HMOX2, HOOK2, HSD3B2, HSD3B7, HSPB8, HYAL1, ID1, IFNA1, IFT54, IGSF10, IGSF9, IKZF5, IL16, IL33, ING3, INHBB, INSIG1, INSM1, IRF4, ITGA3, ITGB1, ITGB1BP1, ITIH3, KCNA1, KCNH1, KCNIP1, KCNS2, KIF13A, KLF4, KLF7, KLHL12, KLHL17, KLHL22, KLHL24, KLKB1, KLRC1, KRTAP11-1, LDB1, LEMD3, LGR4, LIG4, LMOD2, LRP1, LRP5, LYN, MAGEA3, MAGI3, MAP2, MAPT, MEN1, MEOX2, METTL14, MGME1, MICOS10, MIF, MMAB, MMP3, MPP1, MTMR3, MTRF1, MUSK, MYO3A, NAV2, NCK1, NCK2, NDST2, NDUFAF8, NDUFS8, NEUROD1, NF1, NGF, NHERF1, NIPAL3, NLRP10, NOS3, NPHS2, NRP1, NSUN2, NTN1, NUCKS1, OPN4, OR13J1, OR1J4, OR2M2, OR5J2, P2RX7, P4HB, PAH, PALM, PANK2, PAX9, PEA15, PFKFB3, PID1, PINK1, PITX3, PLA2G1B, PLA2G6, PLAGL2, PLEKHA1, PLPP1, POLR2L, PPARG, PPP1R11, PPP1R3E, PPP2R1B, PRKAG2, PRKCQ, PRKCZ, PRKG1, PSMC3IP, PSMD10, PSME2, PTGER1, PTGS2, PTH, PTX3, PXN, PYCARD, RABGAP1L, RAP2C, RAPGEF1, RAPH1, RASA1, RBM15B, RCC1, RDH5, REG3G, RELB, RGS8, RHOB, RIPOR2, RNF125, RPF2, RPL7A, RPL7L1, RPLP1, RPS17, RPS28, RRAS, RTN2, SAR1A, SASH3, SCCPDH, SCN2B, SDHB, SEMA3G, SERPINB9, SETDB2, SKI, SLC10A7, SLC1A2, SLC25A5, SLC30A6, SLC38A1, SLC40A1, SLC46A2, SLC6A2, SNX11, SNX27, SNX8, SNX9, SOHLH1, SOX11, SPG11, SPHK2, SPRR2D, SRC, SRPK2, SRSF2, SSC5D, ST6GALNAC6, STK3, STYXL1, SV2A, TBCK, TBX5, TEX15, TFAP2E, TFDP3, TFRC, TGFB1, TMEM250, TMEM88, TMPRSS13, TNFRSF19, TNFRSF1A, TNFRSF1B, TNKS2, TOR4A, TPT1, TRIM62, TRPM1, TRPM2, TSPO, TTK, TTLL2, TUBA1C, TYMS, UBE2K, UBE2Q1, UBQLN1, UNK, UPF1, USP40, USP47, VCP, VIL1, VPS29, WNT2, ZBTB7A, ZC3HC1, ZDHHC1, ZDHHC12, ZDHHC13, ZEB1, ZNF493, ZNF521

Column: mmc5.xlsx-h_all_v2022_1_Hs_symbols-Unnamed_565
Genes (317): ABCA12, ACADL, ACVR2B, ACVRL1, ADAM15, ADAMTS4, ADGRB1, ADIPOQ, AMBRA1, ANGPT1, ANKFY1, ANXA1, ANXA3, AP3B1, APH1A, APOA4, APP, ARHGAP44, ATP13A4, ATP7A, ATRX, B2M, BANK1, BCAS3, BCL2, BCL7C, BDH2, BIRC2, BMP8A, BRINP3, BTAF1, C1QC, CACNB4, CADPS, CASP1, CATSPER4, CCDC22, CCDC8, CCL19, CCL2, CD1E, CDC16, CDC50A, CDH1, CDH23, CDK1, CDK12, CDK17, CHORDC1, CHTF18, CLN6, CNNM2, CNOT3, COL28A1, CSAD, CXCL12, CYB5R5, CYP4F2, DGAT2, DLL1, DMKN, DPF2, DUSP21, EIF5B, EPN1, ESPL1, EZR, F11R, FAM162A, FAU, FBXL17, FGB, FGF16, FOXB1, FRMD7, FURIN, GART, GDPD5, GET3, GGT5, GLUL, GPC3, GPIHBP1, GPR4, GPR55, GPRIN3, GRB10, GRHL1, GRIN2B, GRM5, GRM8, GRP, GSDMA, GSK3A, GUCY2C, H2AC6, H2BC12, HACL1, HAND2, HCFC1, HCFC2, HCRTR2, HES1, HIP1R, HLA-DRB1, HLA-G, HNMT, HNRNPA0, HNRNPCL2, HRH4, HSF1, HSPA8, HTR7, HVCN1, HYAL2, ID1, IFNA10, IFT57, INS, INSR, IRF7, ISL1, ITGA4, ITGA8, ITGB2, ITIH4, KAT14, KAT2B, KCNA2, KCTD1, KLRB1, KLRC2, KMT2D, KNDC1, KRTAP19-1, LAMTOR2, LHX3, LIPG, LRP2, LRRC8A, LTF, MAFK, MAP1A, MAP3K10, MARK1, MAVS, MCM2, MCM3AP, MCOLN1, MED4, MET, MFSD2A, MIB1, MKI67, MMP13, MMP25, MMP9, MSX1, MTDH, MTMR2, MUSTN1, MYO1B, NARS1, NAV2, NDUFV2, NEB, NEUROG3, NF2, NFATC2, NGFR, NLGN2, NOG, NOTCH1, NREP, NRG1, NUP210, ODAD2, ONECUT3, OPN1MW2, OR14A2, OR2T33, OR51V1, PACSIN1, PAFAH1B1, PAK6, PCSK6, PCYT1A, PDCD2, PDGFD, PDGFRB, PDX1, PGAP1, PHAX, PHGDH, PICALM, PIGQ, PIK3CD, PINK1, PKD2, PKIA, PLA2G10, PLAA, PLAG1, PLCG2, PLEKHA2, PLSCR2, POLR1B, PPM1A, PRDX2, PRICKLE4, PRKACA, PRKCB, PRKCZ, PRKG1, PRKG2, PRUNE1, PSMB9, PTCD3, PTGER2, PTGS2, PTPN3, PTPRC, PYCARD, RAD9A, RALGAPA1, RALGAPA2, RASIP1, RBM8A, RHOH, RPLP2, RPS18, RTN4R, SAA1, SALL4, SEC61A1, SHLD2, SKP1, SLAMF8, SLC1A1, SLC1A3, SLC22A17, SLC25A22, SLC26A5, SLC30A5, SLC3A2, SLC6A20, SLC6A3, SLCO4A1, SMIM22, SMPD3, SNTG1, SNX10, SNX9, SOCS7, SPATA7, SPI1, SPRR2E, SRC, SRCIN1, SRF, SRSF3, SSB, STK11IP, STK4, SYNGAP1, TBX18, TBXA2R, TCF15, TEX14, TFEB, TGFA, TGFB1I1, THRSP, TLR7, TMEM167B, TMEM80, TMEM87B, TNFRSF1B, TNMD, TOX, TP63, TPPP3, TRAF1, TRIM27, TRMT112, TRPC3, TRPV4, TRPV6, TSPAN14, TSPO, TTN, TULP1, TXK, TYR, UBA6, UBAC2, UFSP2, UMODL1, UNC119, UQCC5, USP46, VAMP2, VEGFA, VIT, VPS37C, VPS54, WDR41, WDR54, WFDC1, WNT5A, WWTR1, YIPF6, ZBTB34, ZC3H12C, ZFTRAF1, ZGPAT, ZNF678

Column: mmc5.xlsx-h_all_v2022_1_Hs_symbols-Unnamed_566
Genes (313): ABCB11, ABL2, ABO, ACVR1, ACVRL1, ADAM9, ADAMTS3, ADGRE2, AFAP1L2, AIG1, AKR1C3, ALDH1A2, ALG5, AMN, ANAPC4, ANXA8L1, APC, APOB, ARHGAP25, ARHGAP29, ARL5A, ATF4, ATG5, ATM, ATP5PF, AURKA, AVP, BAIAP2L1, BBS4, BCL2, BCL2L1, BCL3, BCL7B, BFSP1, BIRC3, BMF, BMP8A, BMPR1A, BRAF, BRDT, BZW1, C1R, CACNA2D3, CALM1, CALM3, CASP1, CASP2, CBX4, CBX8, CCL5, CCNA2, CCNE1, CD19, CDC42, CDK5R1, CFAP97D1, CFL1, CHD7, CHMP5, CHST11, COA8, COPG1, COX18, CRPPA, CTDP1, CXCL1, CXCR4, DCPS, DECR2, DENND6B, DENR, DET1, DNAJA1, DNMT3L, DTNBP1, DYNC1LI1, ENPP2, ERBIN, ERI1, ESPNL, EXOSC5, FADS2, FBXL6, FERRY3, FEZF1, FIS1, FOSL1, FRYL, FZD4, GCGR, GCM1, GID8, GJB3, GLB1, GOLGA7, GPBAR1, GPER1, GRIA1, GRIN2C, GSK3B, GZMB, H2BC4, HADH, HAUS2, HBP1, HDAC1, HES3, HIF1AN, HMGB1, HMGCR, HSBP1, HSF1, HSPA9, HTT, ID1, IFNA13, IFT172, IL17RB, IL1B, ILDR1, INO80, INPP5D, ISL1, ITGA5, ITGA6, ITGB1, ITGB3, ITIH5, JARID2, KATNAL1, KCNA3, KCNJ3, KCNS3, KIF13A, KIF26B, KLHL14, KLRC1, KLRC3, KRTAP13-2, KYNU, LAMTOR2, LRP6, LRTM2, LTK, MACIR, MAEL, MAGEC2, MAP3K11, MAP4K4, MAPK1, MAPT, MAVS, MBD2, MBP, MCEE, MDFI, MELK, MFGE8, MKS1, MLF1, MLH3, MLST8, MMP12, MMS19, MRPL12, MRPL20, MT3, MTA2, MTF1, MTHFD2L, MYLK2, MYO18A, NABP1, NBEAL1, NDUFV3, NEXMIF, NFE2, NGF, NHLH2, NIPAL2, NOTCH1, NPY, NR3C1, NRP2, NUBPL, OR10A4, OR13C2, OR2M7, OR8D1, PAM, PBXIP1, PCSK6, PDGFA, PGAM1, PGAM4, PIGT, PIK3CD, PIK3CG, PIK3R4, PINK1, PINX1, PKLR, PLCG1, PLSCR3, PPM1A, PPP5C, PPT2, PRDM11, PRKACG, PRKCD, PRKN, PSPC1, PTK7, PTPRJ, RAB7B, RAD51C, RC3H2, RECQL5, RELA, RETN, RGN, RHOD, RNF185, RPA1, RPE65, RPL36A, RPS19, RPS27, RUVBL1, RXFP3, SDHC, SERPINF1, SERPINF2, SIN3A, SKP2, SLC22A11, SLC25A37, SLC25A5, SLC25A6, SLC26A6, SLC2A4, SLC35B4, SLC45A4, SLC6A4, SLCO3A1, SLF2, SMPD3, SMR3A, SNPH, SNTG2, SNX15, SPINT1, SPRR2F, SRSF4, ST8SIA2, STMN4, TACSTD2, TAF5, TANC1, TAX1BP3, TCIM, TCTA, TESPA1, TEX11, TFCP2L1, TGM2, TIMM22, TK1, TLR8, TM7SF2, TMEM102, TMEM175, TMEM231, TMEM41B, TMF1, TNC, TNR, TRADD, TRAF2, TRIB3, TRIP11, TRPM4, TRPM7, TRPV4, TTN, TULP2, TYRO3, UBE2B, UBE2W, UBE2Z, UCHL5, UFM1, USP2, UXS1, VAMP7, VIM, VPS11, VSIR, WDR45B, WNT5A, WNT8A, XCR1, XPO5, YY2, ZBTB7A, ZCCHC7, ZDHHC21, ZFP69, ZMAT3, ZNF248, ZNF335, ZNRF3, ZWILCH

Column: mmc5.xlsx-h_all_v2022_1_Hs_symbols-Unnamed_567
Genes (317): ABHD1, ABHD12, ABITRAM, ACADM, ACER2, ACOD1, ADAM7, ADAMTS2, ADM, AFDN, ALG11, ANGEL2, ANXA1, ANXA8, APC, APLN, ARFIP1, ARHGEF7, ARMC2, ARPC4, ASCL1, ASS1, ATP1B2, ATP6V0D1, ATP6V1A, ATP6V1D, AUP1, BAX, BAZ1B, BCL6, BDH1, BIRC3, BLOC1S3, BMP7, BRINP3, BTG1, CALR, CAND1, CASP8AP2, CASQ1, CCAR2, CCDC57, CCL19, CCNA1, CCR8, CD207, CD3D, CD83, CD86, CDC5L, CDCA8, CDK18, CDKL5, CENATAC, CGGBP1, CHPT1, COPS4, CWH43, CXCL17, CXCL2, CYP7B1, DCDC1, DCPS, DHRS7B, DHX33, DLGAP5, DMAC2, DMRTA2, DNAJB1, DNMT3L, DOCK1, DRG1, DUSP16, DUSP22, DYNAP, DYNC2I1, DYNLT1, EEA1, EIF2AK3, EMC3, ERAL1, F5, FAM110C, FBXW7, FGF22, FHOD1, FIGNL1, FZD9, GAS6, GATA3, GCH1, GHRL, GIT1, GNG4, GOLGA2, GPR37, GPR6, GRIA2, GRIN2D, GRSF1, GSK3A, GSTM2, GSTM4, H1-10, H4C1, HAS2, HCAR2, HDAC1, HDAC2, HELB, HELT, HHEX, HHIP, HLA-A, HMGB2, HOOK2, HPD, HSF1, HSPA1A, ID2, IFNA14, IFT20, IL4, IMP3, INPPL1, INTS13, IRF4, IRS2, IRS4, ISL1, ITGA5, ITGA7, ITGB4, ITIH6, JUN, KCNA4, KCNAB1, KCNJ4, KCTD13, KIF17, KLF4, KLHL24, KLRC2, KLRD1, KRTAP13-3, L1CAM, LGMN, LILRA5, LIMS2, LMO1, LMO4, LY6H, LYN, MADCAM1, MAP4K2, MAPK3, MAPK7, MAS1, MC1R, MCF2, MEN1, MID1IP1, MLH1, MMP13, MRPS12, MTG1, MTM1, MTMR7, MUC1, MVB12A, MYD88, NANOGP8, NCBP1, NDC1, NDEL1, NEU1, NFE2L2, NKX3-1, NOLC1, NOTCH2, NPHP1, NPM1, NRP1, OC90, OPN1MW2, OPRPN, OR1L6, OR2G6, OR8D2, OTUD4, OTUD5, P3H1, PABPC1, PACSIN1, PAK1, PAPPA, PAX2, PDE2A, PDE3A, PDE8A, PDGFRB, PDK1, PDLIM4, PINK1, PLA1A, PLA2G1B, PLAT, PLSCR4, PLXNB1, PMS2, POLB, POU4F1, PPP1CC, PPP1R7, PPP3CB, PREX2, PRKACA, PRKAG2, PTGER3, PTK2, PUM1, PURG, QNG1, RAB25, RAB2B, RAG1, RBP1, RDX, REN, RERG, REV3L, RHBDD2, RIPK1, RND2, RNF11, RNF17, RNF213, RPS20, RPSA, RPUSD3, S1PR2, SAMD4B, SCLY, SCN3B, SCTR, SDHD, SEMA4C, SEMA6A, SERPINE1, SERPINE2, SERPINF2, SH3PXD2B, SIX4, SLC18A3, SLC1A1, SLC25A6, SLC2A4, SLC4A10, SLC4A7, SLC5A5, SLC66A1, SLC6A6, SLCO1B3, SMPD4, SNX12, SOCS3, SORCS2, SPHK2, SPRR2G, SPSB1, SRC, SRSF5, ST14, STIL, STOML2, STRC, STRN3, SULF2, SYK, SYTL4, TCAP, TCTN1, TH, THAP11, THBS1, THOC1, THOC5, TK2, TMEM79, TNF, TNFAIP1, TOP2A, TP53, TP63, TRAF3, TRIM27, TTLL6, TULP3, TUSC3, UBA3, UBE2E2, UBE2G1, UBE2Q1, URI1, VLDLR, VMA22, VN1R2, VTA1, WDPCP, WNK1, WNT10B, WNT7A, ZBTB32, ZFP36L1, ZNF622, ZNF680, ZSWIM4

Column: mmc5.xlsx-h_all_v2022_1_Hs_symbols-Unnamed_568
Genes (315): A1CF, ACACA, ACTR10, ADAM15, ADAM18, ADAMTS1, ADGRB2, AIM2, AK5, AKAP8L, AKIRIN2, ANGPTL4, ANXA2, APOBEC1, ARG1, ARNT, ARPC1A, ARRB2, ASIC1, ATP6V0D1, BACH2, BAX, BICD1, BLTP1, BLVRA, BMPR1B, BRSK1, C11orf97, C3, CACNA1G, CAMLG, CAPZA2, CASP3, CASQ2, CASTOR1, CAV1, CCDC61, CCL21, CCN4, CCNB1, CCNL1, CD177, CD180, CD34, CDCA8, CENPH, CEP192, CFAP97D1, CHFR, CMKLR2, CNNM2, CNOT6, COLEC11, CRADD, CRB2, CTAGE15, CXCL3, CXCL8, DHRS7, DHX57, DIP2B, DLGAP2, DLL1, DNAAF2, DNAJB2, DUOX2, DUS3L, DYNC1LI1, EIF3E, ENAM, F2, FAS, FBXL14, FETUB, FFAR4, FOXO1, FOXO4, FSCN3, GCNT3, GDF3, GGH, GJB5, GLDN, GOT1, GPR18, GRID1, GSK3A, GSTM2, GSTM3, H2AC25, H3-4, H3Y1, H4C4, HACD3, HAMP, HAND2, HCLS1, HDAC2, HDAC8, HERC6, HEXA, HIF1A, HINFP, HIPK2, HLA-B, HMOX1, HPRT1, HPX, HSF4, HSPA1B, HUS1, HVCN1, ID1, ID3, IFNA16, IL33, IRS1, ITGA1, ITGA9, ITGAX, ITGB5, JAM3, JUND, KAZALD1, KCNA6, KHSRP, KLC2, KLF15, KLF4, KLHL20, KLRC3, KNSTRN, KRTAP23-1, LAMA2, LAMB2, LBX2, LDLRAP1, LGR4, LHPP, LIME1, M6PR, MAP2K5, MAP3K11, MAPK11, MAPK4, MBD3, MC4R, MDFIC, MDM4, MED14, MET, MFF, MGAT5, MLKL, MMGT1, MNAT1, MPHOSPH8, MRPS14, MS4A1, MT3, MTMR2, MUC4, MX1, MYB, MYOZ1, NCK1, NDEL1, NDST2, NEDD9, NEU2, NEUROD6, NEXMIF, NFIL3, NFS1, NKX6-1, NOB1, NODAL, NPAT, NPFF, NPM1, NUPR1, OGT, OR2A7, OR4C13, OR5C1, OR8B4, PACSIN3, PAK2, PAM, PARP11, PAX6, PDE2A, PDE4D, PDGFA, PELP1, PF4, PGAP6, PHB1, PHGDH, PID1, PIGZ, PIWIL2, PLA2G4F, PLA2G5, PLEKHM1, PLXNB3, PMAIP1, POLR2A, POU4F2, PRDX2, PRKAA1, PRKACG, PRKAG1, PRKCA, PRKCE, PRKN, PRSS2, PTCH1, PTGER4, PURA, PYCARD, QKI, RAB14, RAB20, RAB44, RAB6C, RAC1, RASIP1, RBP2, RELA, RET, RFC1, RFPL1, RGMB, RIC1, RNASEH2B, RNF121, RNF8, ROCK2, RPP25, RPS2, RPS21, RRM1, RSAD2, RTEL1, RTF1, SBF2, SECISBP2L, SERPINI1, SFRP1, SIRT6, SLC1A1, SLC1A2, SLC22A2, SLC22A25, SLC25A24, SLC25A6, SLC27A1, SLC2A1, SLC6A7, SLC8B1, SLURP2, SMTNL2, SNX11, SNX9, SPRR3, SRCIN1, SRD5A1, SRSF6, SSH1, SSH3, SSRP1, STAT3, STAT5B, STC1, STK10, SYT1, TAF9B, TAOK2, TBK1, TBX20, TBX21, TCF21, TDRD1, TELO2, THBS3, TKT, TLR9, TMEM67, TNFAIP3, TP53, TP53BP1, TPK1, TRAF5, TRIM27, TSPYL5, TTYH1, TULP1, TYROBP, UBIAD1, UCN2, UMOD, UTP23, UVRAG, VAMP8, VN1R3, VPS18, WAC, WAS, WNT7B, WT1, YBX3, YTHDF2, ZFP91, ZNF517

Column: mmc5.xlsx-h_all_v2022_1_Hs_symbols-Unnamed_569
Genes (315): ABHD17A, ABR, ACKR4, ADAM9, ADIPOQ, ADTRP, AHRR, AHSG, AKAP6, ANKZF1, ANLN, AOAH, AP1S2, AQP1, AR, ARG2, ARHGEF7, ARL8B, ARRB1, ASF1B, ASIC1, ASPH, ATP1A2, ATP5F1B, ATP5F1E, ATP6V1B1, ATXN1L, BCHE, BIRC2, BLM, BMAL1, BOD1, BRD7, BSN, C1S, CALCOCO1, CAMK1D, CANX, CASQ1, CASS4, CAV3, CBX8, CCIN, CCL25, CCR10, CD200, CD36, CD3E, CDC42BPB, CDC6, CDK5RAP2, CDKL5, CENPU, CER1, CFLAR, CHD7, CHMP1B, CHST1, CILP, CKAP5, CNPPD1, CREB3L1, CRIPTO, CYFIP2, DACT1, DDX60, DHH, DLGAP1, DNAJC7, DND1, DYNLRB1, DYNLT4, EDEM3, EFNA4, EIF4A3, EIF5A, EXOSC4, F11R, FOXH1, FOXN1, FOXO4, G6PC3, GAB2, GATA1, GATA6, GBP1, GDF15, GGTLC3, GINS3, GJB4, GOT2, GPER1, GPRASP3, GPS2, GRID2, GRIK5, GRM1, GRP, GSK3A, GSK3B, GTF2H1, H1-1, H4C6, HCRT, HEXB, HLA-A, HLA-C, HMX3, HRAS, HRK, HSP90B1, HSPA1A, HSPA1L, ID2, ID4, IFNA17, IFT140, IKBKB, INPP5D, IREB2, ITGA2, ITGAD, ITGB1, ITGB6, JCAD, JPH4, JRK, KAT2A, KCNJ9, KIF13A, KLF4, KLHL1, KLRD1, KNG1, KRTAP6-1, KXD1, L1CAM, LAMA1, LAMB1, LARP1B, LARS1, LHX1, LMCD1, LOXL4, LYN, MAP4K4, MAPK1, MAPK13, MAPK6, MCC, MCUR1, MED1, MEF2C, MEN1, MGAT5, MGST2, MKKS, MME, MMP19, MOSMO, MRPS22, MRS2, MT-ATP6, MTBP, MX2, MYBL1, NANOS2, NCKAP1L, NDC1, NDUFS7, NEK2, NFRKB, NKD1, NLRP2, NOC3L, NOS1, NOTCH1, NPPA, NR4A1, NRBP1, NRDE2, NUCLEOLIN, NUDT16L1, ODAD2, OR10AC1, OR1K1, OR2AE1, OR4C12, OR4F29, OR9G4, PAK3, PAPSS2, PAX2, PCDHGC5, PCID2, PDGFA, PDGFB, PDK2, PEF1, PGK1, PIAS2, PINX1, PIP5K1A, PITX1, PLCG2, PLEKHO1, PLPP6, PMAIP1, PML, POLR3D, PPP1CA, PPP2CA, PRC1, PRKAA2, PRKD1, PRM1, PRTN3, PSMD9, PTEN, PTGFR, PYGL, RAB30, RAB9B, RAC1, RAF1, RASSF10, RBP3, RFC2, RGS2, RGS4, RHCG, RING1, RNF111, RPS23, RPS3, RRH, RRM2, RTN4, SAA1, SAMD1, SCARA5, SCNN1B, SEC61A1, SELENOK, SELENOP, SERPINF1, SFRP2, SH3BP5L, SH3KBP1, SKP2, SLC12A2, SLC16A12, SLC1A3, SLC2A8, SLC41A3, SLC6A4, SLC6A8, SLIT1, SLPI, SMAD6, SMC3, SNAP29, SNTA1, SNX4, SNX6, SPTLC2, SRC, STAT6, STK11, SYT4, TCAP, TGFB1, TIMELESS, TLR4, TLX3, TMBIM4, TMEM102, TMEM119, TMEM165, TMEM67, TMSB4X, TNFRSF17, TP53INP2, TP63, TPR, TPRN, TRAF6, TREM2, TRIAP1, TRIP13, TRPM3, TRPM7, TRUB2, TYRP1, UBC, UCN, UQCR10, USP36, USP47, UXT, VIL1, VN1R4, VWA2, WEE1, WNT1, WNT11, XBP1, XIAP, YBX1, ZBTB20, ZCCHC4, ZFP36L1, ZFP36L2, ZNF451, ZNF518B

Column: mmc5.xlsx-h_all_v2022_1_Hs_symbols-Unnamed_570
Genes (318): AATF, ABCC1, ABRAXAS1, ACADL, ACRV1, ACTB, ACTL6A, ACVR1B, AKAP4, ALG6, ANK3, ANXA1, ARHGAP1, ATG13, ATP6V1B2, ATP6V1H, ATP7A, ATP8A2, AURKC, AXL, AZU1, B3GALNT1, B3GNT7, BAD, BBS7, BEST1, BEST2, BLZF1, BMI1, BMP1, C2, C3orf38, CACNA1C, CAPN3, CASQ2, CASR, CAV3, CAVIN1, CBR4, CCDC40, CCNB2, CCND2, CCSER2, CCT6A, CD177, CD27, CD33, CD3G, CDC20, CDK15, CFAP44, CFH, CIMIP2B, COA3, CRACR2A, CXCL9, CYFIP2, DDX60L, EDC3, EEF2K, EIF3A, EIF6, ENTPD2, EXOC1, FBXO6, FBXW10, FIGN, FOXA1, FOXI2, FOXP1, FREM2, FRMD4A, FSCN3, FZD2, FZR1, GARS1, GBP2, GDF5, GIT1, GOLPH3, GP1BB, GPHRA, GPHRB, GPLD1, GPR22, GRIN1, GSK3A, GSK3B, GSTP1, GTF2B, H4C12, HADH, HAPSTR1, HCN3, HCRTR1, HFE, HLA-DMA, HLA-DMB, HMGA2, HMGCL, HRC, HSPA1B, HSPA2, HSPA8, HSPA9, ID3, IFNA2, IFNL1, IL1B, IL20RA, IL21R, IL23A, ILK, ISL1, ITGA3, ITGAE, ITGB3, ITGB7, JMJD8, KCNB1, KCNJ10, KIF19, KIF9, KNG1, KRT1, KRTAP6-2, KY, LAMB2, LARS1, LCE2B, LHX5, LMTK1, LRP1, LYAR, LYL1, MANBA, MAOB, MAP2K3, MAP3K10, MAPK7, MAVS, MBD2, MCF2, MDFIC, MGAT3, MMP15, MMP2, MN1, MOB1A, MRE11, MSMO1, MT-ATP8, MX1, MYBL2, MYBPC1, MYOM1, NCKAP5, NDUFA7, NEURL1, NF2, NFKB1, NFYA, NHERF1, NIFK, NLRC4, NLRP2B, NOP10, NOP53, NPBWR1, NPM1, NPPC, NPTN, NPY, NSMCE4A, OCRL, OR10A4, OR2A25, OR2A5, ORAI2, P2RY13, PAK5, PAPSS1, PAX3, PCDHGC4, PCNA, PCSK1, PDE4A, PDE5A, PDGFB, PDGFRA, PDK3, PGAP2, PIH1D1, PIK3CB, PITX2, PLA2G6, PLAAT4, PLAC8, PLPPR4, PLSCR1, POLB, PPP2CB, PRKACA, PRKAG1, PRKCA, PRKCZ, PRKD1, PRKRA, PRM2, PROZ, PSMD1, PTGIR, PTPN1, PTRH2, PZP, RAB27A, RAC2, RALB, RARS2, RAX, RBP4, RD3, RFC3, RIPK2, RIT2, RNF2, RNF213, RNF31, ROCK2, RORA, RPS24, RPS3A, RRAGC, RRAGD, RSPO1, RTN4, S1PR2, SCARB1, SCLY, SFRP4, SGIP1, SHANK1, SLC12A4, SLC1A4, SLC22A10, SLC24A3, SLC25A38, SLC4A3, SLC8A1, SLIT3, SMARCC1, SNAP91, SNRPB, SNTB1, SPHK1, SPOPL, SRBD1, SRSF7, SS18L1, SS18L2, ST14, ST8SIA2, STAT3, STK11, SUPT4H1, SYAP1, SYT5, TBK1, TBL1XR1, TECR, TEK, TENM2, TET1, TGFB1I1, TICRR, TIGAR, TIMM22, TJAP1, TKFC, TNFRSF1B, TNFSF12, TP53, TRAPPC6B, TRAT1, TRIM64C, TRIP12, TRPC5, TRPM2, TRPM5, TRPM8, TSG101, TUBA4B, TWF2, UBASH3B, UFD1, UHRF1, UNC5C, UNCX, USF1, USP21, USP8, USP9X, VLDLR, VN1R5, VPS18, VPS37C, WASF1, WNT3, WNT5A, XCL1, XK, YOD1, YWHAZ, ZC3H7A, ZFP36L2, ZNF568, ZNF593, ZNF774

Column: mmc5.xlsx-h_all_v2022_1_Hs_symbols-Unnamed_571
Genes (313): ADAM9, ADCK1, ADGRB3, AFF4, AIFM1, ALKBH4, ALS2, ANK3, ANO1, AP3D1, APAF1, AQP11, ARG1, ASF1B, ASPSCR1, ATP1B1, AVPI1, AXL, B4GALT6, BBS7, BCL6, BECN1, BEX3, BIRC5, BMPR2, C3, CACNA1S, CACTIN, CAMSAP3, CAV1, CCND3, CCNE2, CCNT1, CD101, CD247, CD55, CD86, CENPS, CHMP3, COP1, CPNE1, CPNE3, CTIF, CX3CL1, CXXC1, DAZ3, DDRGK1, DNAJB2, DNAJC2, DNAJC3, DRC9, DRG1, DSE, DTNBP1, DUOX1, EIF2AK3, EIF3D, EIF6, ELP3, ENPP7, EPCAM, EPHA10, EXO1, EXOC2, EXOC7, EYS, FAM110C, FBXO5, GART, GATA2, GATAD2B, GBP3, GEMIN4, GLDN, GON7, GPR149, GPR3, GREM1, GRIK1, GRIN2A, GRINA, GRM4, GRSF1, GSR, GSTM2, GTF2H2, H1-4, H2AZ1, H2BW2, H3C14, H4C11, HAUS2, HCK, HCRTR2, HHIPL1, HLA-DMB, HLA-DPA1, HMGCR, HMGN3, HRG, HSP90AA1, HSPA2, HSPA4, ID4, IFIH1, IFIT1B, IFNA21, IFT57, IKBKE, IL2, ING1, INTS3, IST1, ITGA1, ITGA4, ITGAL, ITGB8, JPH4, KCNB2, KCNC1, KCNIP2, KCNIP4, KCNJ16, KIF14, KRT6A, KRTAP6-3, LAMA1, LAMC1, LAT, LATS1, LAX1, LHCGR, LIMA1, LIME1, LMX1A, LRRC8A, LTBR, LYN, MAP2K5, MAP6, MAPK8, MDK, MEAK7, MEF2C, METTL5, MFN2, MFSD2A, MGAT5, MLLT1, MMP12, MMP16, MNAT1, MOAP1, MT-CO1, MTA2, MXD1, MYBPC2, MYC, NFE2L1, NFRKB, NFYB, NHERF1, NIN, NOTCH2, NPLOC4, NPPA, NR1D1, NRDE2, NRXN1, NSG2, NXT2, OGFOD1, OR10J4, OR13J1, OTOGL, P3H1, PALB2, PAM, PAX4, PCDHGB7, PCK1, PCSK2, PDE4B, PDGFRA, PDK4, PHKG2, PIAS4, PIGQ, PIK3R1, PITX3, PLA2G10, PLIN5, PML, PPP1R1B, PRKCA, PRKCH, PRNP, PRRX1, PSAP, PSMD10, PSMD9, PTAFR, PTGES, PTGIS, PTPA, QARS1, RAB25, RAB8B, RABGGTB, RAC2, RAC3, RANBP2, RAPGEF1, RBBP8, RFC4, RGCC, RHO, RND2, RNF4, RORC, RPS25, RPS4X, RPTOR, RUNX1, RUNX2, RUVBL1, SACK1A, SC5D, SCGB1A1, SDC3, SEC16A, SEC61A1, SFRP1, SFRP5, SGPL1, SHH, SIN3A, SIRT6, SLC11A2, SLC12A5, SLC1A6, SLC20A2, SLC25A16, SLC4A4, SLC6A9, SLC9A1, SMURF1, SNRPD1, SNTB2, SNX12, SNX6, SOST, SPANXA1, SPATA6, SSTR2, STAT5B, STRN3, STX4, STXBP1, SUPT6H, SYK, TAAR6, TACR2, TADA2B, TAF9B, TAOK3, TBX21, TCL1A, TEAD2, TERT, TESC, TGFB2, THOP1, TIFA, TIFAB, TNFSF10, TNPO2, TNRC6A, TOMM20L, TP53BP2, TPGS1, TPI1, TRIM24, TRIM34, TRIM36, TRPM1, TRPV1, TSC1, TTC3, UBASH3B, UBL4A, UMOD, USF2, USP9X, VPS33A, VPS35, VPS4B, VSNL1, WDPCP, WDR13, WIPI1, WNT10B, WNT3A, WNT4, WNT5A, XKR6, YY1, ZC3H12D, ZC3H6, ZDHHC21, ZFP36L1, ZKSCAN2, ZNF500

Column: mmc5.xlsx-h_all_v2022_1_Hs_symbols-Unnamed_572
Genes (315): ABCC3, ABCC8, ABCG4, ABI3, ACTN1, ACVR1, ADAMTSL2, ANG, ANGPTL3, ANXA1, APOBEC3B, ARG2, ARHGAP35, ATL1, ATP2B1, ATP6V0C, AXL, B4GALT5, BAD, BAK1, BLNK, BMP4, BSG, BTBD8, CA6, CACNA1B, CACNA1S, CAPN3, CAPRIN1, CAPRIN2, CASR, CAV2, CCDC137, CCDC14, CCNA1, CCNT2, CCZ1, CD28, CD4, CD46, CD8B, CDC25A, CDCA8, CDK16, CFAP44, CFLAR, CHRM4, CHRNA6, CLOCK, CNOT9, COASY, COLQ, CRPPA, CTDP1, CUL5, CXCL17, CYP4F2, DALRD3, DAZ2, DCAF8, DNAJB1, DNAJC7, DRC7, E2F8, EDA2R, EIF2AK2, EIF4G3, ENDOU, ENPP2, ENTPD1, EPB41L4B, EPGN, EXOC1, FBXO4, FEM1A, FMN1, FOXJ2, GCNA, GDF6, GFUS, GK, GNL3, GPHA2, GPR4, GRID2, GRIK2, GRIN2B, GRM5, GSK3A, GSTP1, GZMB, H3-3A, H3C15, H4C3, H6PD, HACD3, HCLS1, HES1, HIPK2, HLA-DOA, HLA-DPB1, HMGCS1, HNRNPK, HPGD, HSPA1A, HSPA5, HSPD1, HTT, IFNA4, IL23A, IL3, ING2, ITGA3, ITGA5, ITGAM, ITGB8, ITK, JAK3, JPH2, KCNC2, KCNK1, KCNT1, KDM2B, KIF26B, KLHL3, KLHL42, KRT16, KRTAP19-2, LAMP3, LAP3, LETM1, LGSN, LIME1, LINGO4, LRIT3, LRP8, LRPPRC, LY9, LYZL6, MAFB, MAGED1, MAGEE1, MAPK11, MARCKS, MDFIC, MECP2, MEGF10, MELTF, METTL3, MFN2, MIF, MMP14, MMP17, MMP9, MOB2, MOS, MRPS25, MT-CO2, MT4, MTMR6, MTSS2, MYBPC3, MYCN, MYO10, MYOCD, NANOS1, NBDY, NDEL1, NFKBIZ, NFYC, NLRP2B, NME1, NMT1, NOTCH1, NOTCH3, NR1H2, NRG1, NTF3, OPA1, OR2A7, OR4D10, OR51V1, OR6C6, OTOF, P3H2, PAX5, PCDHGB6, PDCD5, PDGFRB, PDK2, PDK4, PDLIM2, PFDN2, PHGDH, PHOX2A, PIK3R3, PITPNA, PITX3, PKD1, PLEKHA2, PLPP3, POLR1H, POLR3B, POMT2, PPP2R5A, PRAMEF5, PRKAG2, PRKCA, PRKCI, PSEN1, PSMD10, PTGDR, PTPN1, PTPN2, RAB1A, RAD23A, RAF1, RAG1, RAP1A, RAP1GDS1, RB1CC1, RCC2, RFC5, RIPK2, RLBP1, RNF5, ROCK1, ROCK2, RPL10A, RPS26, RPS4Y1, SASH3, SCAF4, SCART1, SCD, SCYL1, SDC4, SEPTIN14, SFN, SFTPD, SHMT1, SKA2, SLC1A7, SLC25A24, SLC2A8, SLC34A1, SLC41A3, SLC43A1, SLC6A11, SLC9D1, SLFN11, SLITRK6, SMAD1, SMC1B, SMC3, SNAI1, SNRPD2, SOX13, SSU72, STAT1, STC2, STIP1, STK31, STRA6, STXBP1, SUMO2, SUMO4, SUPV3L1, TAF1, TAFA3, TAS2R16, TBL2, TET2, TFAP2B, TGFBR1, TIMM22, TIPE3, TLR9, TMBIM6, TMEM39A, TMSB15B, TNFRSF11A, TNFSF18, TP63, TPD52, TRAF2, TRAPPC2, TRERF1, TRIM34, TRIM68, TRIP4, TRMT2A, TRPV5, TSC2, TUBB3, UCHL5, ULBP3, ULK1, ULK2, UNCX, UPF2, USH2A, USP17L24, USP25, USP40, VEGFA, WASL, WNK1, WNT7A, XPC, ZBTB20, ZBTB7B, ZC3H8, ZFP36L2, ZNF850

Column: mmc5.xlsx-h_all_v2022_1_Hs_symbols-Unnamed_573
Genes (318): ACBD3, ACO1, ACSL5, ACTBL2, ACTR8, ACVR1, ADCY10, ADIPOR1, AGGF1, AGPAT2, AIFM1, ALDH1A2, ALKAL2, ANLN, ANXA1, ANXA2, APOA1, ARHGEF10L, AXL, AZIN1, BAIAP2, BCL2L2, BCR, BIRC2, BMP7, BOD1, BTG2, CAB39L, CABP5, CACNA1E, CACNA1F, CACNB1, CAMK2B, CAV3, CBS, CD151, CD180, CD3E, CD40, CD5L, CD80, CD84, CDC25B, CDKL3, CEACAM1, CELSR1, CEMIP, CEP63, CERS2, CHMP2A, CHMP3, CITED1, CLEC4A, CNOT2, CNOT7, CNTN2, COG1, COLQ, CRLF3, CXCL12, CXCL9, CYP26B1, CYRIB, DARS2, DCAF1, DET1, DGKD, DMAP1, DNA2, DNAAF2, DPH2, DPYSL4, DROSHA, EEA1, EED, EHD3, EIF2AK1, EMC10, ENPP1, ENPP2, ENTPD2, EPM2AIP1, ERRFI1, EXOC2, FADD, FAU, FZD3, GATA3, GCDH, GJC2, GLTPD2, GOLIM4, GORAB, GPR15LG, GPX4, GRIK3, GRK5, GRN, GRP, GSTZ1, GTF2A1, GUCA2A, H1-2, H1-6, H3-3B, H4C8, HCRT, HERC2, HIBCH, HIF3A, HLA-DOB, HLA-DRB1, HMGCS2, HOXA5, HRH1, HSPA1B, HSPA6, HTT, IDE, IDH3G, IFNA2, IFNA5, IFT20, IL21, IL4, ILRUN, INAVA, INHBA, INO80, IRF2BP1, IRF8, ITGA9, ITGAV, ITGB3, ITPKA, JAK1, KALRN, KCNAB2, KCNC3, KCNE2, KCNK2, KCNK9, KDM3A, KIF14, KIF24, KIF9, KIFC1, KLF15, KLHL8, KMT5A, KRT1, KRTAP19-3, LEP, LEUTX, LMX1B, MAGEA2B, MAGOH, MAK16, MALT1, MAN2A2, MAP1LC3B2, MAP3K7, MAPK9, MBTD1, MCUB, MDM2, MEF2C, MLH1, MMP19, MNAT1, MRE11, MRPL47, MSN, MT-CO3, MTMR7, MYBPH, MYF5, MYG1, MYPN, NCKAP1L, NCOA5, NDST3, NEK9, NHERF1, NME2, NOTCH2, NOVA2, NR1D1, NR2F2, NR3C1, NRBP2, NTF4, NTRK1, NUPR1, OR13C2, OR4K3, OR8D1, OR8J2, OTX1, P3H3, PABPC4, PAX6, PCDHGB5, PCK2, PDE4C, PDHX, PDPK1, PELI3, PFN1, PGBD1, PICALM, PIK3R1, PKD2, PKP2, PLA2G2F, POMK, PPP2R5D, PRAMEF9, PRKCE, PRKD1, PRNP, PROS1, PSEN2, PTCH2, PTGDS, PTPN11, PTPN14, PUF60, PYCARD, PYGO2, RAD23B, RAG1, RAG2, RASA1, RIOK2, RNASE2, RNF14, RNF6, ROBO1, RPS27, RPS5, RSPO3, S1PR5, SALL4, SASH3, SDHA, SEPTIN4, SERPINE2, SFRP2, SHMT2, SHTN1, SIDT2, SIRT6, SLC12A8, SLC19A3, SLC25A24, SLC25A6, SLC45A3, SLC4A1, SLC6A1, SLC6A12, SLURP2, SMAD1, SMAD2, SMARCC1, SMURF1, SNAI3, SNCA, SNRPD3, SNU13, SOCS7, SOX9, SPDYE3, STAT3, STAT5B, STIM2, STK11, STXBP2, STYXL1, SUPT20H, SYK, TAF1, TAF5L, TDRD12, TESC, TF, TLR9, TMEM108, TMIGD3, TNPO2, TP63, TPD52L1, TRAF6, TRAPPC14, TSPO, TTK, TTR, TWIST1, UBA6, UBQLN1, UGCG, URI1, USP13, USP17L5, UTP25, VAV1, VDAC2, VIL1, VTCN1, WNT3A, WRAP53, XCR1, XIAP, XK, XPO1, ZBED3, ZNF512B, ZNHIT3
